Source: Rummagene, which extracts columns of genes from supplementary tables. Genes are given as human symbols even where the study used another organism, and not in the table's order.

Genes (29): SPOCK1 COL6A2 FTO KIF7 MYO1B LRFN5 SEZ6L CPQ KIAA0513 JAZF1 CDH18 RAB10 CDH20 EXOSC9 RIN2 SETD5 CCDC80 HMGXB4 HYDIN SEMA5A COL18A1 KLHL6 MAML1 IGSF10 PDE4D SOX5 NAV1 PPA2 DAB1
Column: pone.0254947.s001.docx-1-Gene
Caption: as shown in Table 2. The detailed results are listed in S1-S4 Tables in **S1 File**  (DOCX)  Click here for additional data file

Genes (38): KIAA0513 HMGXB4 SEZ6L CDH18 IGSF10 BCL2L13 DNAL1 FCHO2 COL6A2 MIA3 CNGB1 GRM5 CDH20 GRIN2A DCC MAML1 EXOSC9 DNM3 SLC6A2 PPA2 PDE4D KIF7 YEATS2 SETD5 SEPTIN8 SLC22A13 ADAM19 KLHL6 RIN2 KRTAP3-2 DAB1 VSTM4 SYNE1 CIMIP2C SEMA5A COL18A1 LRFN5 SPOCK1
Column: pone.0254947.s001.docx-2-Gene
Caption: as shown in Table 2. The detailed results are listed in S1-S4 Tables in **S1 File**  (DOCX)  Click here for additional data file

Genes (24): CPQ MAML1 MYO1B DAB1 SPOCK1 COL6A2 KIAA0513 EXOSC9 SETD5 NAV1 HMGXB4 CDH18 IGSF10 CDH20 RAB10 KLHL6 RIN2 SOX5 PPA2 FTO JAZF1 SEMA5A KIF7 LRFN5
Column: pone.0254947.s001.docx-3-Gene
Caption: as shown in Table 2. The detailed results are listed in S1-S4 Tables in **S1 File**  (DOCX)  Click here for additional data file

Paper: PMC8294554
